Paper: PMC9892510
Gene lists read by software from the paper's tables and supplementary files (Rummagene). Names were converted to human gene symbols, whatever the organism studied; row order is not kept.

Column: 41392_2022_1224_MOESM1_ESM.docx-0-Gene_names
Caption: We found that GPR**1**  GPR162 activates STING dependent DNA damage pathway as a novel tumor suppressor and radiation sensitizer
Genes (36): ALDOA ASS1 ATP5F1A CALR CCT8 CDC37 CDC42BPG DNAH3 ETFA GPI GPR162 HSPA9 HSPD1 HTRA2 KHSRP KPNB1 LDHA LDHB MICAL3 NADK PAICS PC PCMT1 PHGDH POLR3B PRDX1 RAN SACK1D SLC25A11 STING1 SYT9 TPI1 TRIM28 TRIM38 YWHAE ZGPAT

Column: 41392_2022_1224_MOESM1_ESM.docx-3-Name
Caption: We found that GPR**1**  GPR162 activates STING dependent DNA damage pathway as a novel tumor suppressor and radiation sensitizer
Genes (23): AIF1L AKR1C2 ATXN7 B3GAT2 BBX BIVM-ERCC5 BLOC1S6 CIPC ERCC5 GADD45B GPR162 HAUS7 ID1 ID2 LIMS1 MEST MGMT PLA2G4B POLI RAB31 RASD1 RFX7 UPK3BL1
